Gene lists read by software from the paper's tables and supplementary files (Rummagene). Names were converted to human gene symbols, whatever the organism studied; row order is not kept.

Genes (25): TLR7, DHX58, TRAF4, TLR9, NLRC3, TLR1, IRF3, MAVS, TRAF1, TLR10, IRF7, TLR8, NLRP3, STING1, NOD2, TLR3, TBK1, TLR2, TRAF2, TLR6, TLR5, IFIH1, TLR4, NOD1, RIGI
Column: cmi201650a.nxml--Mammal
Caption: The ligands of some zebrafish TLR receptors have been identified (**Table 2**)  Known ligands of zebrafish TLRsTLR1TLR2TLR3TLR5a/bTLR9TLR21TLR22

Paper: PMC5214946
